Paper: PMC12781574
Gene lists read by software from the paper's tables and supplementary files (Rummagene). Names were converted to human gene symbols, whatever the organism studied; row order is not kept.

Column: 12967_2025_7218_MOESM5_ESM.pdf-0-Unnamed_0
Genes (10): CCN1, MKI67, JUN, FOS, MCM5, ALDOA, EGR1, CCNA2, TCF7L2, SOX9

Column: 12967_2025_7218_MOESM9_ESM.xlsx-sTomato-p27K-_high_vs_low_p0_01-Table_S1; 12967_2025_7218_MOESM9_ESM.xlsx-sTomato-p27K-_high_vs_low_p0_01-Unnamed_1
Genes (1044): NCALD, HPGD, CEP128, NRGN, D2HGDH, ETV6, DDX39A, EMID1, CLCN4, CREBRF, CYP2U1, ST6GALNAC1, ADAM10, SCARF1, G2E3, DEPDC1B, FANCD2, SNED1, RNF207, CDT1, NHERF4, ERCC6L, UBR7, CCDC146, MZT1, LAG3, CTSO, MGAM2, CALCOCO1, TNFAIP2, LIPA, LCN12, ANP32B, SMTN, MLLT3, UBA7, CAPN8, E2F2, C1orf54, NECTIN4, LY75, AQP6, RAD51AP1, SEMA3G, VWA7, SPDL1, NUP37, TMEM150A, CYP2W1, TEDC1, IRAG2, TMEM229B, HMGN2, KLHL24, COL5A3, C5orf34, CDKN2C, PIK3IP1, SLC16A5, CENPQ, PINK1, SLC2A11, RANGAP1, PTTG1, AOC1, KCNN4, BTBD19, DEK, ALDH1A1, SYT1, UBXN10, C19orf38, SIAE, INSRR, KNL1, KHDRBS3, SNRPG, LDHD, ABAT, RASAL1, ZKSCAN1, TMEM45B, APOBEC3D, PHF19, BCL2L14, RNF26, NUP107, ANO9, TSPAN8, LTBP2, TM7SF2, C1RL, LSM4, SLC16A6, BORA, RAC2, PSAP, SPATA20, IFI44, SLC25A27, STAT2, LYZ, APOBEC3B, MED30, CCT5, RPL39L, XAF1, CENPL, FBXO43, TSPAN1, RAD51, MGAT5B, CFLAR, DHRS9, TMEM184A, LPAR5, TCIM, HNRNPAB, SMC4, IFI44L, GSTM2, HSPG2, MYO7B, EGR4, CTSV, RFC3, ENTREP2, GIPR, CCNA2, VIPR1, NDC80, ESCO2, CEP135, WEE1, BLTP1, CFAP70, KIF11, TAF5, RUMY2, COL16A1, SERTAD4, PCDHGB2, TCEA3, DGLUCY, PTMA, TNFRSF21, CTSS, IRX2, SYCE2, CLIC5, SUN2, TMEM139, SMIM5, ZMAT3, CDKN1B, ZBTB7C, KIF15, SMARCD3, BRIP1, TM4SF18, GABARAPL1, CDCA4, DNAI3, NDRG4, GBP2, GSTK1, EPHX2, AURKB, TNFSF9, NABP1, PHACTR3, SELENOP, SEMA4G, STARD8, POLA2, ATP9A, DNMT3B, CDCA8, FAM117A, LRRC56, CES4A, MRPL51, SLC67A1, ZGRF1, TACC3, CCDC9, NCAPD2, EXOSC8, TNFSF10, PARPBP, BTBD9, HMGN5, TRAIP, CKS2, REEP6, BIRC5, CACNA1F, ATAD5, PCYOX1L, ASS1, ICAM1, H2BC12, ESPL1, ASF1B, CCDC9B, ACYP1, PCNA, NUDT1, PBXIP1, BUB1, EFHC1, THBS3, CDKN2B, NEMP1, POLE, HMGB3, SNCG, SGO2, MXD3, HYLS1, HR, CCND2, BTG2, NEK2, TOP2A, CFAP74, XRCC2, STK17B, CAPS, S100A5, RPS6KA2, SRSF2, BAZ2B, TRIM31, APOBEC3F, FBP1, RPA3, SFPQ, LRG1, GABPB1, PIF1, E2F8, SPC24, EME1, ARHGAP33, IQCN, IL6, BAIAP3, NRF1, ERFE, RRM2, TNXB, HASPIN, TUBA1C, RIMBP2, EPB41L4A, VMAC, NIPSNAP1, MKI67, ICAM2, LMF1, CXCR4, CENPF, ERN2, CACNA1C, BLNK, CC2D2A, B3GNT3, OSCP1, SGO1, NASP, TMEM234, FHAD1, ALDH3B1, LIMA1, ENPP2, UBE2S, LMNB1, CCNB1, KATNA1, DENND5B, IFT122, SYT17, TICRR, RNASEH2A, REPS2, FAM227A, NUSAP1, DSCC1, EZH2, NRP2, PLXNB3, MAGOH, NYNRIN, KNSTRN, ABCG1, SARDH, TMEM92, HNRNPA2B1, ALDH1A3, CCSER1, VRK1, HNRNPA1, EIF4G3, PKMYT1, ECT2, GPSM2, SEMA3B, RALGAPA2, SLPI, UBALD2, ATP6V0E1, HLA-DMA, BEX3, DBF4, CCDC18, ASAP3, ANTXR2, ANLN, RBBP7, PKD1L2, ARMH1, ALYREF, KIF20B, TCP11L2, ALS2CL, NMRK1, RAPGEFL1, INPP4B, CNTROB, TUBB, MAF, NDE1, H1-4, SKA1, NOXA1, TMEM132B, CACNA2D4, PDZRN3, PABIR2, TCN1, SF3A2, COL27A1, KIF4A, DBF4B, TPX2, TBC1D31, HLA-E, BUD13, TBC1D2, TRAPPC6A, MTHFR, PCDHB7, BTN3A3, MIS18A, PTK6, NEK5, PPIH, ALPP, SPAG5, SLC6A20, KRT15, COL3A1, CKAP5, KIF4B, SPRY3, SKA2, VWA5A, DOC2A, C3, RHEB, CCNB2, DYNC2H1, PSRC1, PHACTR1, LIG1, MELK, IFIT2, CD74, CEP152, CDKN3, CCDC77, ORC1, RAB26, EXO1, ASAH1, PI15, GMNN, CPLANE1, PRR15L, DNER, MAOB, KIF22, PI3, NPAS1, EEIG2, CEACAM1, SCLT1, BHLHE41, KLRC2, BARD1, CRACR2B, CEACAM19, SQSTM1, DERL3, ARHGAP19, TNFRSF14, PLSCR4, SMOC2, ACCS, PSCA, DOK4, PADI2, PLD1, TONSL, ABCA5, DNAH7, GRAMD2B, MYL5, ILDR1, ALOX12B, GINS4, TCP1, PLCH2, HAUS8, CCDC80, SEPHS1, CLSTN3, NCAPD3, DNAH5, DMXL2, DLG4, CATIP, SLC1A3, SHCBP1, POLQ, SLC46A3, GLIPR1, MCM8, PPM1H, ITGB6, CD200, SORBS2, SIVA1, DNA2, TROAP, THSD4, SYNPO, BPIFB1, KCNAB2, NCAPH, H2AC20, HYAL1, HDAC9, PLA2R1, PEX11B, EEF1AKMT2, CKAP2L, NNMT, ABCC3, ZBED6, ASNS, THNSL2, PNPLA7, PRIM1, DONSON, TSPOAP1, TIMP2, SCEL, FUT6, IGFBP3, OBSCN, MIS18BP1, ALCAM, CENPA, MLXIPL, ADAMTSL4, ZNF467, KIF26B, RSAD2, GEN1, DUT, GPRIN2, ASIC1, SEC31B, GOLT1A, OIP5, CIT, C9orf40, C21orf58, NEIL1, BCHE, CRELD1, LRATD1, FAAP24, PCDHA4, HNRNPR, ABCA7, ADM5, HSD17B2, RTKN2, PGGHG, FUBP1, GUCY2C, PCDHB9, TTK, IQGAP3, SMC2, TGFBI, BRSK1, TNFRSF10C, CDC25C, TUBA1B, MXD4, CHAF1A, CDCA2, KPNA2, ADIRF, DNAH1, ALDH1L1, MMP1, TMEM178A, TUBB4B, YBX2, ZNF850, SERPINE1, NECAB3, BTN3A1, SLC7A8, CCL2, ADGRF5, IFIT1, MYO15B, CIP2A, NEU1, FBLIM1, TMTC2, IGF2R, HES4, DHRS3, TUBA1A, H2AZ2, OASL, SLC24A1, MRAS, CENPP, USP1, ADCY4, WDR62, MCM10, DDIAS, BEAN1, SERPINA1, ACYP2, YWHAH, SPTBN5, TCN2, CACYBP, PPP2R5B, SPON2, SCAMP5, CCNF, TMEM106C, SACK1D, ZER1, TNFSF15, PARP3, MND1, C4orf46, COL9A2, GCNT2, ATAD2, FUT2, MGLL, ZMYND12, SNAP23, CENPU, RUMY1, C1QTNF2, ABCC6, SIDT1, CXCL2, HLA-DMB, FBXO5, ADAMTSL2, CEP192, SHANK1, TMEM140, HLA-DPA1, DHRS12, NMNAT2, SLCO2B1, L1CAM, NFATC4, APH1B, RFWD3, DIAPH3, CEMIP2, IL1B, TUBG1, EXPH5, CASP10, WDR45, ACBD7, RANBP1, DAPP1, SLC9A3, NRM, FANCG, FMOD, POLD1, BCAS1, C1S, FEN1, DTYMK, CENPH, CENPI, RCAN2, ENPP5, ILF2, TRIB1, PRPS2, ARMC3, SUV39H1, PAK4, ZHX2, TP53INP1, MIMS2, RCCD1, CENPE, NME5, ORAI3, LMNB2, PHF7, CFH, TRIP13, PAM, ZWINT, BDKRB2, AMH, TACSTD2, PRR11, CDK1, ASPM, CBFA2T3, SMIM14, GTSE1, PYCARD, CATSPERG, HMGB2, GINS1, CDCA5, PTPRN2, GAS2L3, FANCI, ERLN, ARHGAP18, COMMD4, PLA2G7, ALOX5, ADAM28, SHH, SERPINF2, ARHGAP11A, CROCC2, PLEKHB1, FANCA, KIF18A, CXCL8, SUSD1, BUB1B, VPS13C, ODF2, MEGF6, RSPH1, CDC25A, CENPK, GCNT3, FTL, RFC5, SLC28A3, PCDHGA4, HSH2D, CCDC15, HIRIP3, ATOSA, HUNK, SAMD9L, FUT3, APOBEC3C, TMC8, AUTS2, GLRX, IL32, TREH, PAEP, SHC2, ATP8A1, HNRNPA3, HHAT, TPRG1L, SKA3, H2AX, CENPN, CDC7, RAD54L, ELFN2, SPATA18, CSF2RA, CEMIP, CDKN2D, SAPCD2, RIPK3, NCAPG, GREB1, SYTL2, KNTC1, SSRP1, BDH2, H1-5, BLM, INCENP, TIMM10, FIGNL1, CKAP2, RIGI, ORC6, MUC2, AZIN2, LRRIQ1, ARMCX3, TRPM5, TEX30, DNAH3, CDCA3, DAZAP1, CBX1, SDSL, ADAMTS6, LOXL4, FKBP10, SLFN5, FXYD3, ANP32E, XDH, COL7A1, RAB3A, SRGAP3, ZDHHC11B, GPR19, EMC9, ITGA3, GNG13, CEP57L1, LIN9, TMEM86A, GGH, TIMELESS, SPTLC3, SFXN3, ADGRF1, PLP2, SMC3, MYBL1, HSPH1, NCAPG2, HMSD, DRC7, BUB3, ZNF462, COL5A2, FILIP1L, MAPK15, RAD54B, NAV3, PROM2, RNF213, DNAJC12, TSPAN3, PIERCE1, CSRNP3, CCDC78, RHBDL1, HNRNPM, TPCN1, MCUB, HERC6, YPEL2, CARD6, CPVL, ACBD4, TLE4, ODAD1, H2BC11, SHB, REXO5, NEK8, ADAMTS13, CENPW, LPP, BDNF, EHF, KRT19, DMBT1, STIL, RAB37, HJURP, EMP2, TCOF1, RECQL4, NFAM1, KRT7, TJP3, HNRNPH3, ZNF276, CDC45, C1QTNF6, FSCN2, SCNN1A, SLC22A31, CDC20, MVP, TYMS, IFIT3, KIF20A, MACC1, FGFBP1, COMT, FRMD4B, EGR3, ANKRD24, LOXL1, PLAC8, ARSD, HMMR, NBR1, MTFR2, KRT20, ARHGDIB, SASS6, RACGAP1, SHANK2, ENTPD8, STING1, CARNS1, FOXM1, SAMD12, SGSM1, TRANK1, PLK1, DISC1, IFITM10, RRM1, STMN1, MACF1, MTBP, PLIN5, BCAM, FOSL1, LIPH, ZDBF2, CEACAM6, KIF23, CNIH2, CFI, BCL6, HROB, TIPE1, TMC4, WIPI1, HMGB1, AHNAK2, KIF18B, PCMTD1, SLC52A1, UBE2H, RGS3, PRUNE2, SUOX, RASSF4, H4C3, DEPDC1, TGM4, HID1, IQCC, ABHD4, GPR155, IDUA, TFF2, CFAP44, PBK, BTC, ITPR2, DNMT1, TMEM160, LCN2, HEXD, CKS1B, RHBDL2, DMBX1, VSIG1, FANCB, HNRNPD, GOT1, H1-3, PROC, ATP1B1, ULBP2, ADAMTS7, NOXO1, SMIM22, ZNF608, HYDIN, LRR1, PCDH1, FIRRM, UBE2C, A2ML1, MAZ, ARL15, TTYH2, BICDL2, NUDT15, KIFC1, NEURL1B, CDNF, CNTRL, FMO5, GALNT5, ALPG, PIGZ, CITED2, VSIR, CDK5RAP2, ALPK2, CCDC34, ATM, POC1A, CEP55, CLCF1, RAD21, NCAPH2, KIF14, TSPAN31, TK2, KIF2C, MST1, NTS, TK1, ARHGEF39, MASTL, H1-10, LBR, HDGF, ZNF827, GBP4, NT5E, ZNF554, DLGAP5, MYOM3, DOT1L, CENPM, NTN4, PIMREG, SPC25, TDP1, MCM7, TRPM8, AURKA, PLK4, PMEPA1, MR1, PNPLA3, TMPO, CFAP126, ZWILCH, MAD2L1, CALM3, CPAP, MUC5B, MYBL2, TEDC2, ARL6IP1, SPATA6, SYT13, JAK3, HNRNPL, OGT, WBP1, SLC45A4, PLK2, TLNRD1, PCLAF, REEP4, NSD2, TTLL3, TRMT9B, CREB3L1, CNTD1, GFY, CLSPN, LGSN, NCKAP5L, BRCA2, NUF2, TMEM144, ZBBX, CYP3A5, KIF24, TTF2, EPHA10, PRC1, RUMY4, SHISA2, KCNC3, NMU, UBE2T, BCL2L12, RETREG1, CENPO, NEIL3, LRRCC1, FRMD3, INSR, H2AZ1, DOCK3, CHTF18, COL1A2, CCDC150, PCDHB10, LGALS9, DCHS2, SUMF1, CFAP157, TLCD3B, NBEA, SAP30, NDC1, LRP1, PHTF2, TBC1D32, SLC2A12, SPINK13, PYROXD2

Column: 12967_2025_7218_MOESM9_ESM.xlsx-top20-Table_S1_Differential_gene_expression_sTomato-p27K-high_versus_sTomato-p27K-low_in_vitro; 12967_2025_7218_MOESM9_ESM.xlsx-top20-Unnamed_1
Genes (34): ENPP2, TGM4, TROAP, KIF20A, CROCC2, A2ML1, PIF1, NUF2, DRC7, CFAP157, INSRR, GTSE1, DMBT1, TM4SF18, ADGRF5, CCL2, PLK1, BIRC5, AURKB, IL1B, CENPA, ASPM, MGAT5B, PSCA, PIMREG, NEK2, IQGAP3, PBK, KIF2C, ZBBX, TRPM5, CDCA3, DLGAP5, CD200
